Paper: PMC4153546
Gene lists read by software from the paper's tables and supplementary files (Rummagene). Names were converted to human gene symbols, whatever the organism studied; row order is not kept.

Column: pone.0102466.s004.xlsx-bf-DN-KEA-Suppressed
Caption: of course, the EGFR itself, are very prominent, in both suppressed and induced sets (**Table S4**)  Kinases associated with regulated genes. The MAPK3 family kinases participate in both induction and suppression of genes by EGFR inhibitors; they are particularly important in the induction by miR-7. Note also the differences between the kinases responsive to Gefitinib and those responsive to Erlotinib, such as GSK3s. No kinase reached statistical significance in the analysis of genes regulated by antibodies.(XLSX)  Click here for additional data file
Genes (36): AKT1, AURKB, CDC7, CDK2, CDK3, CHUK, CSNK2A1, CSNK2A2, EGFR, EIF2AK2, ERBB2, GSK3A, GSK3B, IKBKB, IKBKE, INSR, JAK2, MAP3K1, MAP3K14, MAP3K3, MAP3K7, MAP3K8, MAPK1, MAPK14, MAPK3, MAPK9, PLK1, PRKCA, PRKCB, PRKCD, RIPK1, RIPK2, RIPK3, RPS6KA3, SRPK1, TBK1

Column: pone.0102466.s004.xlsx-Sheet1-Up_regulated
Genes (439): ABL1, ABL2, ACVR1, ACVR1B, ACVR1C, ACVR2A, ACVR2B, ACVRL1, ADCK1, AKT1, AKT2, AKT3, ALK, AMHR2, ARAF, ATM, ATR, AURKA, AURKB, AURKC, AXL, BCKDK, BCR, BLK, BMP2K, BMPR1A, BMPR1B, BMPR2, BMX, BRAF, BRD2, BRD3, BRD4, BRDT, BRSK1, BRSK2, BTK, BUB1, BUB1B, CAMK1, CAMK1D, CAMK1G, CAMK2A, CAMK2B, CAMK2D, CAMK2G, CAMK4, CAMKK1, CAMKK2, CAMKV, CASK, CDC42BPA, CDC42BPG, CDC7, CDK10, CDK12, CDK13, CDK14, CDK16, CDK17, CDK18, CDK19, CDK2, CDK20, CDK3, CDK4, CDK5, CDK6, CDK7, CDK8, CDK9, CDKL1, CDKL2, CHEK1, CHEK2, CHUK, CILK1, CIT, CLK1, CLK2, CLK3, CLK4, COQ8A, CSF1R, CSK, CSNK1A1, CSNK1A1L, CSNK1D, CSNK1E, CSNK1G1, CSNK1G2, CSNK1G3, CSNK2A1, CSNK2A2, DAPK1, DAPK2, DAPK3, DDR1, DDR2, DMPK, DYRK1A, DYRK1B, DYRK2, DYRK3, EEF2K, EGFR, EIF2AK1, EIF2AK2, EIF2AK3, EIF2AK4, EPHA1, EPHA2, EPHA3, EPHA4, EPHA5, EPHA6, EPHA7, EPHA8, EPHB1, EPHB2, EPHB3, EPHB4, EPHB6, ERBB2, ERBB3, ERBB4, ERN1, FASTK, FER, FES, FGFR1, FGFR2, FGFR3, FGFR4, FGR, FLT1, FLT3, FLT4, FRK, FYN, GAK, GRK1, GRK2, GRK3, GRK4, GRK5, GRK6, GRK7, GSK3A, GSK3B, GUCY2C, GUCY2D, GUCY2F, HCK, HIPK1, HIPK2, HIPK3, HSPB8, HUNK, IGF1R, IKBKB, IKBKE, ILK, INSR, INSRR, IRAK1, IRAK2, IRAK3, IRAK4, ITK, JAK1, JAK2, JAK3, KALRN, KDR, KIT, KSR1, KSR2, LATS1, LATS2, LCK, LIMK1, LIMK2, LMTK2, LMTK3, LTK, LYN, MAP2K1, MAP2K2, MAP2K3, MAP2K4, MAP2K5, MAP2K6, MAP2K7, MAP3K1, MAP3K10, MAP3K11, MAP3K12, MAP3K13, MAP3K14, MAP3K2, MAP3K20, MAP3K3, MAP3K4, MAP3K5, MAP3K6, MAP3K7, MAP3K8, MAP3K9, MAP4K1, MAP4K2, MAP4K3, MAP4K4, MAP4K5, MAPK1, MAPK10, MAPK11, MAPK12, MAPK13, MAPK14, MAPK15, MAPK3, MAPK4, MAPK6, MAPK7, MAPK8, MAPK9, MAPKAPK2, MAPKAPK3, MAPKAPK5, MARK1, MARK2, MARK3, MARK4, MAST1, MAST2, MAST3, MATK, MELK, MERTK, MET, MINK1, MKNK1, MKNK2, MLKL, MOS, MST1R, MTOR, MUSK, MYLK, MYLK2, MYO3A, NEK1, NEK11, NEK2, NEK3, NEK4, NEK6, NEK7, NEK8, NEK9, NLK, NPR1, NPR2, NRBP1, NRK, NTRK1, NTRK2, NTRK3, NUAK1, NUAK2, OBSCN, OXSR1, PAK1, PAK2, PAK3, PAK4, PAK5, PAK6, PASK, PBK, PDGFRA, PDGFRB, PDIK1L, PDK1, PDK2, PDK3, PDK4, PDPK1, PHKG1, PHKG2, PIK3R4, PIM1, PIM2, PIM3, PINK1, PKMYT1, PKN1, PKN2, PKN3, PLK1, PLK2, PLK3, PLK4, PRKAA1, PRKAA2, PRKACA, PRKACB, PRKACG, PRKCA, PRKCB, PRKCD, PRKCE, PRKCG, PRKCH, PRKCI, PRKCQ, PRKCZ, PRKD1, PRKD2, PRKD3, PRKDC, PRKG1, PRKG2, PRKX, PRP4K, PSKH1, PTK2, PTK2B, PTK6, PTK7, RAF1, RET, RIOK1, RIPK1, RIPK2, RIPK3, RIPK4, RNASEL, ROCK1, ROCK2, ROR1, ROR2, ROS1, RPS6KA1, RPS6KA2, RPS6KA3, RPS6KA4, RPS6KA5, RPS6KA6, RPS6KB1, RPS6KB2, RPS6KC1, RYK, SCYL1, SCYL2, SCYL3, SGK1, SGK2, SGK3, SIK2, SLK, SMG1, SNRK, SRC, SRMS, SRPK1, SRPK2, SRPK3, STK10, STK11, STK16, STK17A, STK17B, STK24, STK25, STK3, STK35, STK36, STK38, STK38L, STK39, STK4, STK40, STRADA, STRADB, SYK, TAF1, TAF1L, TAOK1, TAOK2, TAOK3, TBK1, TEC, TEK, TESK1, TESK2, TGFBR1, TGFBR2, TIE1, TLK1, TLK2, TNIK, TNK1, TNK2, TNNI3K, TP53RK, TRIB1, TRIB2, TRIB3, TRIM24, TRIM28, TRIM33, TRIO, TRPM7, TRRAP, TSSK1B, TSSK2, TSSK3, TSSK4, TTBK1, TTK, TTN, TXK, TYK2, TYRO3, UHMK1, ULK1, ULK2, ULK4, VRK1, WEE1, WHR1, WNK1, WNK2, WNK3, WNK4, YES1, ZAP70

Column: pone.0102466.s006.xlsx-Agents-Suppressed
Caption: between the transcription factors responsible for the induced genes and for the suppressed ones (**Table S6**)  Top 30 transcription factors associated with the regulated genes. Grey marks the top 10 factors in analysis of all 346 samples; the same 10 are marked with grey in the individual analyses as well. a) Suppressed genes. b) Induced genes. We find that 8 out of 10 top transcription factors regulate both the suppressed and the induced genes, these are marked with asterisks. The transcription factors associated with the miR-7 regulated genes and with genes suppressed by the antibodies did not reach statistical significance.(XLSX)  Click here for additional data file
Genes (27): ARID5B, CDC5L, CEBPB, ELK1, EN1, FOXD1, FOXI1, FOXJ2, FOXL1, FOXO1, FOXO4, GATA1, HLF, HNF1A, IRF2, IRF7, MECOM, MEF2A, MYCN, NFIL3, NKX3-1, PAX4, PBX1, PLXNA2, POU6F1, SOX5, SRY

Column: pone.0102466.s006.xlsx-Agents-Unnamed_3
Genes (28): ARID5B, CDC5L, CEBPB, ELK1, EN1, FOXA2, FOXD1, FOXI1, FOXJ2, FOXL1, FOXO1, FOXO4, FOXQ1, GATA1, HLF, HNF1A, IRF2, IRF7, MECOM, MEF2A, NFIL3, NKX3-1, PBX1, PLXNA2, POU3F2, POU6F1, SOX5, SRY

Column: pone.0102466.s006.xlsx-Agents-Unnamed_6
Genes (31): CDC5L, CEBPB, DDIT3, FOXA2, FOXD1, FOXD3, FOXF2, FOXI1, FOXJ2, FOXL1, FOXO1, FOXO4, FOXQ1, GATA1, HLF, HNF1A, IRF2, LHX3, MECOM, MEF2A, NFIL3, NKX3-1, PBX1, PLXNA2, POU3F2, POU6F1, SOAT1, SOX5, SRF, SRY, TBP

Column: pone.0102466.s006.xlsx-Agents-Unnamed_9
Genes (35): ARID5B, ARNT, ATF6, BACH1, BACH2, CDC5L, CEBPB, ELK1, EN1, FOXJ2, FOXQ1, GATA1, HNF1A, HNF4A, IKZF1, IRF2, JUN, MECOM, NF1, NFIL3, NKX3-1, PAX4, PAX6, PBX1, POU3F2, PPARA, PPARG, RREB1, SP1, SREBF1, SRF, SRY, STAT1, YY1, ZBTB6

Column: pone.0102466.s006.xlsx-Agents-Unnamed_12
Genes (42): ARNT, ATF6, BACH1, BACH2, BPTF, CDC5L, CEBPA, EGR3, FOXA2, FOXC1, FOXF2, FOXI1, FOXJ2, FOXO1, FOXO3, FOXO4, FOXQ1, GATA3, GFI1, HLF, HMX1, IRF2, JUN, MECOM, MYCN, MYOD1, MZF1, NFIL3, NKX3-1, PAX2, PAX4, PAX5, POU3F2, PPARG, REPIN1, RFX1, SP1, SRY, STAT3, TCF3, TP53, ZBTB6

Column: pone.0102466.s006.xlsx-Agents-Unnamed_15
Genes (23): ARID5B, BACH1, BACH2, CEBPB, FOXA2, FOXD3, FOXI1, FOXL1, GFI1, HLF, HMX1, IKZF1, JUN, MEF2A, NFIL3, POU3F2, PPARA, RUNX1, SOX5, SRF, SRY, TBP, VSX2
